Paper: PMC11790020
Source: Rummagene, which extracts columns of genes from supplementary tables. Genes are given as human symbols even where the study used another organism, and not in the table's order.

Column: jciinsight-10-187099-s079.pdf-2-MyoF_T1
Genes (26): COL4A2, LTBP2, DPYSL3, COL1A1, IGFBP6, COL1A2, VCAN, COL4A1, IGFBP4, COL6A3, ELN, MMP2, LTBP1, SERPINA1, FMOD, PRSS23, TIMP1, BGN, OGN, IGFBP7, FN1, GSN, THY1, CYP1B1, ITGA1, SERPINE2

Column: jciinsight-10-187099-s079.pdf-2-MyoF_P
Genes (26): LIFR, THY1, HGF, SPARC, GPC3, ITGA1, PDGFRA, PLTP, LTBP1, COL4A2, TIMP1, DPT, FN1, MGP, EDNRB, VCAN, MATN2, OGN, COL4A1, PLXDC2, GPNMB, COL6A3, IGFBP3, LGALS3BP, PTGDS, FBLN5

Column: jciinsight-10-187099-s079.pdf-2-Mes2
Genes (25): NRP1, HMGB2, TXNIP, EPAS1, ARHGAP29, ALDH1A1, TM4SF1, SLC2A3, FRZB, ARHGAP15, ANGPT1, AKAP12, SLC40A1, EBF1, RERG, PDE1A, INPP4B, NFASC, ALB, MEF2C, SYTL2, EZR, PLA2G5, APOA2, RAPGEF5

Column: jciinsight-10-187099-s079.pdf-3-PDGFRA
Genes (25): KRT18, CFH, C3, F3, SOD2, PLTP, MFAP4, EMP1, ECM1, A2M, HSPB6, PDLIM3, ITGBL1, LMCD1, FAP, THBS2, FBLN5, DPT, PRELP, SPON2, S100A6, NR2F1, THBS1, SPARC, IFI6

Column: jciinsight-10-187099-s079.pdf-3-IGFBP7
Genes (28): MMP2, MFAP4, C7, COL1A2, NRP1, RAPGEF5, MASP1, SERPINA1, PLPP3, LMCD1, IL6ST, C3, S100A6, FAP, PCDH9, NR2F1, SPON2, THBS2, DPYSL3, PTN, PTGIS, FGF7, FMOD, KRT18, GPC6, ABCA8, HSPB6, IGFBP6

Column: jciinsight-10-187099-s079.pdf-4-Unnamed_4
Genes (26): VCAM1, APOA2, COLEC10, LAMA2, BGN, CFH, ITGBL1, F3, CYP1B1, LTBP2, IGFBP4, APOA1, CD44, CFI, ELN, ANK3, PDLIM3, SOD2, A2M, ARHGAP15, DNAJC15, THBS1, EMP1, PRSS23, PRELP, DCN

Column: jciinsight-10-187099-s079.pdf-43-cluster_1
Genes (25): COL1A2, SOX5, KCND2, ITGA11, DPP4, DLK1, ADAMTS1, COL1A1, DCN, TIMP3, COL14A1, RSPO2, CLMP, CILP, COL6A3, SERPINE2, LUM, PDGFRA, ZNF804A, IL33R, IL6ST, TGFBR3, COMP, LAMA2, ITGA1

Column: jciinsight-10-187099-s079.pdf-65-AC097487_1
Genes (24): CPS1, LTBP2, SPON1, MICAL2, PWWP3B, TIMP1, SERPINE2, CLSTN2, TRABD2B, SMYD3, BCO2, PDPN, SLIT3, NPNT, CLU, CCN2, POSTN, ARHGAP6, PKHD1L1, ABTB2, MXRA5, NOX4, CNTN5, KCNMA1

Column: jciinsight-10-187099-s079.pdf-66-COL11A1
Genes (28): NAALADL2, UNC5C, ST6GALNAC3, APOB, GABRP, PLD5, CHST9, ANKS1A, PATJ, ARHGAP29, PRLR, CEACAM6, ROR1, PRTG, PDE4D, THSD4, AFP, SEMA5A, NRXN3, FGB, GHR, EYA1, NTN4, PTN, NEBL, GRHL2, KDR, ITGB6

Column: jciinsight-10-187099-s079.pdf-67-SERPINA1
Genes (28): TNS1, MAML3, SLC24A2, EPCAM, CDH1, LCP1, FOXP2, DNAJC15, ATP10A, GABRB3, CDH17, CD55, IGFBP6, PI16, CCSER1, CPAMD8, ANK2, ABI3BP, CSPG4, APOA1, HTRA3, KLF3, TIMP3, PRSS23, C3, MARCHF1, CDH2, KRT14

Column: jciinsight-10-187099-s079.pdf-68-ZBTB7C
Genes (27): ST6GALNAC3, PDE5A, ARHGAP29, AREG, ITGA1, ANKS1A, FREM2, SEMA5A, GRHL2, ADAMTS1, TFPI2, DIAPH3, ROR1, FLNC, KCNQ5, PLD5, PTN, PRTG, EYA1, PIEZO2, ABCC4, ITGB6, PAPPA, NRXN3, GABRP, UNC5C, PDE4D

Column: jciinsight-10-187099-s079.pdf-69-SUCLG2-AS1
Genes (26): NPAS2, KYNU, TEK, PARD3B, PODXL, CRHBP, ATRNL1, CDH13, RORB, MMP16, GSN, KCND2, IGFBP5, CD109, KIRREL3, CLMP, CXCL14, PI16, OXCT1, PAMR1, NTM, NRP2, PLCB4, ROBO2, NRG3, MASP1

Column: jciinsight-10-187099-s079.pdf-70-MKI67
Genes (29): KPNA2, LAMC2, CKAP2L, LAMA3, KIF4A, KIF14, KRT6A, NUSAP1, ANLN, LAMB3, PRC1, TPX2, CIT, SEMA3C, INPP4B, KIF11, KRT17, KRT14, COL17A1, TOP2A, NCAPG, ASPM, MMP9, CEP128, DIAPH3, CENPE, CDK1, TMEM132D, CENPF

Column: jciinsight-10-187099-s079.pdf-71-THBS1
Genes (7): TNS4, CHST11, ITGB4, NTN4, FRMD6, ITGA6, DSC2
